Source: Rummagene, which extracts columns of genes from supplementary tables. Genes are given as human symbols even where the study used another organism, and not in the table's order.

Genes (9): GAPDH GRP IL10 IL4 IL5 TRPA1 TRPV1 TRPV4 TSLP
Column: fphar-10-00354.nxml--Gene_name
Caption: using the 2−ΔΔCt method. The primer sequences (5′ to 3′) involved were showed in **Table 1**  Primer sequencesTRPV1TRPV4TRPA1GRPTSLPMrgprA3IL-4IL-5IL-10GAPDHβ-Actin

Genes (39): APOA1 ATF2 AVPR2 BDKRB2 CCL5 CHRM2 CHUK CTNNB1 EGFR ESR1 FGA FOS GNA11 GNAT3 GRK2 IGF1 IL17A IL2RG IL5 IL6 ITGB2 KIT LPAR5 MED1 MEF2C MTOR NFATC1 NGF PCNA PDGFB PIK3CA PIK3CD PLG PPARA PPP2CB PROS1 RHOA SP1 TNF
Column: Table_1.xlsx-Sheet1-The_key_targets_of_chronic_dermatitis
Caption: for QP’s drug and/or chronic dermatitis, see MS Excel worksheets 1 and 2 in **Supplementary Table S1**  The key targets of chronic dermatitis or QP (Sheet 1), and targets corresponding to key signaling pathways (Sheet 2) based on the platform of BATMAN-TCM  Click here for additional data file

Genes (41): ADCY1 ADRB2 ANXA1 AURKA AVP B2M CAMK2G CD3G CHRM1 CNR1 CXCR4 EDNRA EGFR HSP90AA1 IFNG IKBKB IL10 IL4 IL6 ITPR1 ITPR2 JUN LEP MT-CO2 NOS2 NR3C1 PIK3CA PIK3R1 PPARG PRKACA PRKCA RXRG SERPINE1 SIRT1 SRC STAT5A TGFB1 TLR4 TNF TP53 YWHAE
Column: Table_1.xlsx-Sheet1-Unnamed_1

Genes (39): ACTN2 ADIPOQ AKT1 ALDOA AR BCL2 C3 CASR CDC42 CFTR CSF2 EDN1 ESR1 GNRH1 IGF2 IKBKG IL10 IL2 IL4 ITPR3 JAK3 KIT MAPK9 MMP2 NCOR1 NFKB1 NFKBIA NGFR NMUR2 NR3C1 OPRM1 PF4 PIK3R1 PML PPP2R1A PSMB8 STAT1 STAT3 WNT5A
Column: Table_1.xlsx-Sheet1-Unnamed_2

Genes (32): ADCY3 AGT AGTR1 ALAS1 ALB CREB1 DLG4 F2 FASLG GNAS HCK HDAC1 HDAC2 HIF1A INS ITGAV ITGB3 NCOA1 NOS3 NOTCH1 PIK3CB PKM PLCB1 PLCG2 PPP2CA PRKCB PRKCD PRKCG PTGS2 RACK1 RXRA TAC1
Column: Table_1.xlsx-Sheet1-Unnamed_3

Paper: PMC6465648
